Paper: PMC9101466
Gene lists read by software from the paper's tables and supplementary files (Rummagene). Names were converted to human gene symbols, whatever the organism studied; row order is not kept.

Column: fnut-09-840973.nxml--Analyte
Genes (5): BGLAP CYP27A1 SOST TNFRSF11B TNFSF11
